Paper: PMC10709626
Source: Rummagene, which extracts columns of genes from supplementary tables. Genes are given as human symbols even where the study used another organism, and not in the table's order.

Column: main.nxml--Official_symbol
Caption: and GALC were overlapping LMAGs by the three algorithms and identified as candidate LMAGs. **Table 1**  Details of candidate LMAGs for predicting the response to nCRTSREBF2MED19HILPDASMPD2IDI2HPGDGALCPEX11APRKACGPLA2G4C
Genes (10): PLA2G4C, HPGD, HILPDA, MED19, PRKACG, IDI2, SMPD2, GALC, PEX11A, SREBF2
